Paper: PMC11460522
Source: Rummagene, which extracts columns of genes from supplementary tables. Genes are given as human symbols even where the study used another organism, and not in the table's order.

Column: mmc2.xlsx-TableS9-Table_S9_The_information_African_swine_fever_strain_with_genotype_II_for_alignment
Genes (6): C7, C3, C4A, C5, C2, C6
